Paper: PMC12196862
Gene lists read by software from the paper's tables and supplementary files (Rummagene). Names were converted to human gene symbols, whatever the organism studied; row order is not kept.

Column: proteomes-13-00025.nxml-Table_1-Potential_Biomarker
Genes (73): ABCC4, ACP3, AGR2, AHSG, ALCAM, ALDOA, ALOX15B, ANTKMT, ASNS, C4B, CD44, CDK1, CDK2, CDS2, CFL2, CHEK1, CRP, CST5, CTSD, EGFR, FABP7, FBN2, FGG, FN1, FTL, GAPVD1, GSK3A, GSK3B, GSN, KPNA2, KRT17, LDHA, LGALS7, LMNB1, LRG1, MAPK1, MAPK15, MBD4, MDH1, MMP2, MRC2, PODXL, PPAT, PPIB, PRDX6, PRKCA, PRKDC, PSMA7, PSMB4, PSME1, PYGB, QSOX1, RAB5C, RNH1, RRAS, S100A4, S100A6, S100A8, SERPINA1, SERPIND1, SERPINE1, SPARC, SPON2, TAF9, TGM2, THBS1, TIMP3, TOP2A, VIM, WDR81, XRCC5, XRCC6, YWHAE
